Paper: PMC5073992 (part 2 of 4)
Gene lists read by software from the paper's tables and supplementary files (Rummagene). Names were converted to human gene symbols, whatever the organism studied; row order is not kept.

Column: 12859_2016_1219_MOESM1_ESM.xlsx-LIHC-mRNA
Genes (1128): AMPD3, TRIM41, BET1L, THBS2, EMG1, RPL8, NBEAL2, DIO2, PTGFR, EPB41L4A, PPP1R12B, HSP90AA1, CLOCK, SLC17A5, LMO2, MAN2B1, CHST14, RNF32, NETO2, ZSCAN20, MEGF8, PPP1R16B, MEN1, CCDC93, INTS10, KIAA1143, RPL35A, NCBP1, ADH5, NCEH1, PSD3, ANKRD13D, SAMD12, NCAPD2, JAML, ADAMTS2, ZNF35, GM2A, FRY, CNTNAP1, PDCL, NFE2L1, GINM1, MVB12B, CBX7, VCAN, USP7, MAPDA, TRIM4, PGM3, DEK, GPAA1, STAT6, IRAK1, ALDH18A1, PDGFRB, MYO1D, PAM, ERG, DDX20, XTBD1, IL1RAP, PGGT1B, OBSCN, REXO4, OSBP, PEAR1, LDLR, SLC17A4, PINK1, TMEM184B, CCR5, MIF4GD, FBXO28, SYNGR3, RNASEH2C, MEST, TEX261, TRIB2, ATP1A3, LILRB5, SMCHD1, LPCAT2, DHFR, HDGFL3, IPO5, FXYD6, CNRIP1, ZDHHC12, WDR91, GRK5, UGGT1, CD59, CALHM2, SLC25A36, NAT9, ARHGEF10, PDCD6IP, HCLS1, PDLIM2, LIN52, ZDHHC18, XYLT1, FBXO36, NCAPH2, FERMT3, RAP1GDS1, RIT1, TANC2, RNF213, ELAC1, STN1, LSR, SYAP1, PPWD1, MNS1, SPATS2L, TMEM231, EIF4G3, ZHX1, FAM168B, ZNF318, DLG3, UGT1A9, C7, IGF2, ZFPM2, ZNF514, RAPGEFL1, FABP4, GLS, ANKRD13A, LIMD2, ZNF473, PLA2G5, EIF2AK4, SIKE1, CACNB3, SYNE4, PPP3CB, ZFAND1, BBS5, MAP3K7, ZNF10, ARPC1A, ZNF207, ZNF516, SOX12, SENP3, PGD, PPP1CB, SHTN1, SLAIN2, TBL1X, ITSN2, RSKR, CEP152, TGFB1, JDP2, WNT4, RASGRF1, CAMKK2, CD3E, SRC, MTMR2, VOPP1, SHROOM4, ZBTB8A, ATF7IP, REEP4, TIMM17A, AHCYL1, DOK1, TAB3, UNC119B, LSM4, NALCN, XRCC6, APOLD1, MANEA, SSU72, VAMP7, GOLM2, CLEC4G, PAK6, MYO1C, PDZK1IP1, CYLD, RCSD1, PPM1M, PDE7A, C1orf210, CHD9, RBM47, PDZD4, AKR7A2, APLNR, SMOC2, MTARC2, MAPT, LRRC73, DNAJC22, PBXIP1, MTF2, PLXNA1, UBE2J1, CD93, MAP3K20, PITPNA, ESCO1, PPP3CA, BCORL1, USP10, P2RY13, ADGRA2, DNAJC16, DNM1L, AGBL5, FOXP1, GPC3, YKT6, DORIP1, TGFBR3, PHACTR4, CNDP2, UCP2, POMGNT1, UNC119, TFEC, STXBP6, FAM169A, ZYG11A, FBXW7, BTN2A1, IKBKE, DCDC2, IPO7, ZKSCAN4, BAG1, ARAP3, TIMM50, MIGA2, COX19, CABIN1, SLC16A1, SERPINC1, MNMIP1, PLPPR2, PRMT2, OSBPL9, GPC6, TNPO2, FHOD1, DRAM1, F8, ZBTB4, ARHGEF18, RNF7, BTF3, MYO5B, ETNK1, AGO3, HCK, GPR55, CAND1, FOXJ2, MYO10, GIMAP6, MAP3K4, HPRT1, SH2D3C, CHST11, HSH2D, PRRG4, CYP2B6, ESR1, TMEM161B, DNAJA3, LCP1, CTNNBIP1, POMZP3, ENTPD1, KPTN, TRPC4AP, NUB1, MIB1, GRHL1, MMACHC, NADK2, GATD1, NAV1, LYRM4, MEF2D, KLHL6, RRP15, TTC27, TMEM170B, CHST10, SIM2, MTMR11, DOCK10, PTPN6, EFR3A, KPNB1, THEM4, FCN2, ANKFY1, AGTPBP1, SNX4, ZNF706, CSNK1A1, GRHPR, LRTOMT, TIMP3, THAP11, TRAF5, SLA, PDLIM7, FBLN5, PRKCZ, VASH1, NLN, TPCN1, ARHGDIB, BSN, SECISBP2L, MAPK14, ID4, OTUD1, TPST1, HLF, SSC5D, GPR155, KCTD11, BTN3A3, PAQR8, ABHD4, NCALD, PRDM2, RPL35, GRK3, LSM14B, RILPL2, PLEKHG1, ZNF408, TRIM33, CD207, ADCY3, SYNJ2, PIK3IP1, KLF11, NGFR, CDK4, ARL3, APOBEC3H, GREM2, ABT1, TAGLN, BCAP29, EXOC8, PLD1, HDX, NKAPD1, KIF21B, CYYR1, FGD3, OSBPL3, BCL6, PIGS, FAM117B, PFKP, FMNL3, VAMP2, ADRA1B, R3HDM1, SYNPO2, SH3BGRL2, TMOD3, CAPN10, LRRFIP1, PRKCQ, WNK3, SLC2A4RG, CPPED1, IDS, ZMAT5, CPSF1, DISC1, BCL11B, AAK1, ATP8B3, GUCY1B1, AFAP1, OTC, RAD23B, SIN3A, COG2, ZNF468, CYREN, CCDC88A, LGALS8, CRISPLD2, PARP8, CYTH4, CLCN5, GUCY1A2, HS2ST1, PARP9, C1S, LY9, TAF9B, LRRC32, ZNF544, SAR1A, TNFRSF19, MYOM2, PIK3R3, TTC9, RIPOR3, DELE1, BEND7, THAP8, LDB2, FBXL8, BSDC1, UBTD2, SEMA4D, ITPRIP, DDOST, GPSM3, DYRK1B, IGF1, TXK, WDR47, ARHGAP30, S1PR5, IL18R1, SULT1E1, CEP43, PFN2, ZIK1, PRKX, AEBP2, AKT3, NMUR1, NIPSNAP2, NUP93, FKBP11, RHOU, CANX, SYNM, SMAP1, GSPT2, TBCC, DNAJA1, NT5C3A, PTPN18, MAP9, ZNF431, CDCA7, UBFD1, GABARAP, ARFIP1, PTPRM, CTBP2, DSN1, STXBP5, TRIM62, SUSD1, ZKSCAN3, PDGFC, ATP10A, PRR3, CHD8, ENPEP, TMEM41B, DNASE2, TDRP, SV2A, TMEM135, ARHGAP11A, FBXL19, MBLAC2, N4BP3, AHSG, BMP8A, BPNT2, ABI2, TNFSF8, HTT, BET1, TAL1, PLXNB1, TSPAN18, PTPN2, SUSD6, PRPF3, MFSD1, CLPTM1, RCCD1, ITSN1, AK2, POMT2, JAG2, R3HCC1L, RNPEP, ARMH3, SHISAL1, NR3C1, ATG4A, MDFIC, DMXL1, ZNF652, MARK2, TRAPPC10, KCNK6, POLD1, VPS53, ARL15, FYN, DENND2B, CDK5RAP3, ARL1, TMCC3, TBC1D24, EIF1AX, ATP13A1, TREX1, RGS7BP, KIZ, NDN, RGL2, GRB2, ESAM, CD58, FAS, SPATS2, ZFP2, ARHGEF2, MGLL, ARIH2, LGSN, GATA6, ZDHHC23, MINDY4, SSTR2, ALG13, AGPS, SLC7A6, DHX58, LRATD2, ZNF678, DAG1, TBL1XR1, IFIT5, ARID5A, PRKCD, ACVRL1, CNOT6L, FRAT2, RGS14, DHODH, ARL2BP, ITPKB, SYNCRIP, MAPK6, FCHO2, BST2, PTPRB, ANKRD37, PLAA, SCRN1, EIF4E3, PDE2A, SALL1, E2F1, ZNF831, CCDC9B, HEYL, VPS13C, BMX, RPL5, SLC45A4, CENPL, JAK2, TMED2, ADGRL2, SCN4A, LATS2, SOBP, ELFN2, FEZ2, POU6F1, BTG1, LPAR2, PALM2AKAP2, NFIB, FBN1, SERBP1, CPXM1, TBC1D13, UQCC1, CMBL, BECN1, CLIP4, SIDT1, PRELP, TYMS, RORC, PAFAH1B1, DBNDD1, PRELID3A, ZRANB3, P2RY14, MAGED4, HIC2, ZWINT, OSBPL5, MOSPD1, AZIN1, ATP6V0E2, TESMIN, RAPGEF3, UBA6, ADCY7, CDCA4, GPATCH1, ENG, SOX13, SPTLC3, ALYREF, RAP1GAP2, SUV39H2, USP32, PATZ1, SLCO3A1, RBMX, EIF4B, SH3RF1, GOLGB1, ATG7, ISOC1, LDLRAP1, WRNIP1, THBS3, RPP21, SVEP1, RALGAPB, CXCR3, NDUFC2, SETD4, TCF7L1, CACNA1C, RHEBL1, TM6SF1, TTYH2, UBASH3B, ARPC5, SEL1L, SFXN3, ZSCAN22, UCP3, PRKCI, CSF2RA, CPXM2, CYP46A1, RRAGD, ADCY4, NFASC, GALNT18, WASF3, INSR, MMRN2, CLEC16A, MPC2, TRIM38, PNPLA6, ITGA6, PLCB1, CD34, ZNF337, IRF2BP2, ZNF423, ACAD11, EMCN, CRK, LNPEP, FAM110C, TPM3, ETV4, GIMAP2, CPNE3, SNRPC, RAB22A, S100A14, ZNF521, ZDHHC21, MLF1, CMPK2, OTULINL, SIGLEC10, FST, KIN, GTF2IRD2, USP16, TMEM223, P3H1, ARIH1, DLC1, HNRNPU, PEA15, KLRD1, MFRP, EDNRA, ZNF160, RP2, ZNF37A, UXS1, MRPS26, ZNF563, PLS3, SLC75A1, EFNB2, NEDD8, COL4A1, PTEN, DENND5B, ORAI2, EPHA3, DGKQ, NRAS, FOXA2, MTMR9, RPS6KA3, PRPF38A, SLC4A4, EPHA4, CACFD1, P2RX4, ZNF366, ING5, CALD1, KIAA0513, SUV39H1, USP33, MIER1, SLC2A13, RAD17, SIT1, PCMT1, UBE2K, ATP6V1G1, SCO1, MR1, PODN, RPAP2, DSEL, VPS37A, DNAJC27, PLD2, EGLN1, PTGR3, TRMO, TMEM64, RUSF1, DGKD, FBXO33, ZNF25, LACTB2, CYRIB, LZTS1, CD276, CLINT1, BTBD3, NDUFA9, TNFSF13, STK10, STX17, SRPK1, MMGT1, EHBP1L1, HEXD, C18orf21, MAZ, TAPBP, CLDN23, TMEM47, FGF2, TMEM268, COL5A1, RAB14, ABCC5, ZNF839, APBB3, XAF1, XPR1, CD69, ZZEF1, PCBP2, CAP2, HECA, MEF2C, PTPN22, B4GALT2, ZNF766, MAVS, FANCA, TRANK1, C4orf33, ANTXR1, PIGU, HMGCL, DBNDD2, ASCC3, CENPN, GNG12, SELPLG, PIK3CD, RNF180, IRAG1, TCF19, MCAT, ZNF526, BDH1, CHD3, KLHL24, ABCB4, LIN54, GAS1, CCDC184, RABGEF1, IVD, SEPHS1, TNFSF4, ZC3H10, CLXN, ZNF772, SEC14L5, EXOC2, GINS3, PTAR1, DNAJC5, UCK1, UCHL5, SLC4A5, ANKS6, PXDN, MARVELD1, SIRPB2, CELF2, PECAM1, STRN4, INTS7, SGSM2, ARHGAP31, GLRX, MGAT4A, NKD1, ITGAX, ARHGAP39, PCNX2, DENND4B, CYB5D2, ABHD13, CXCL16, FTO, TSPAN32, GNAI3, C21orf91, ANKRD44, UBE2W, HLTF, TMOD2, SETDB2, PHKB, PARP3, EIF4A3, B2M, RFX3, ZNF681, OSBP2, RBM14, MAGED4B, IRGQ, AGO1, NHLRC3, IGFBP2, PLXNC1, PCDHGA12, BMPR2, APOL6, DCN, PTK7, CASD1, ATPAF1, FLT1, PLEKHA6, ANO5, MID2, THAP5, COTL1, GRSF1, SYT11, PDGFB, DIPK2B, CDH5, SMAD4, SSNA1, AKT2, PRDM15, BTNL9, ZNF469, FEM1C, MORF4L1, SRGAP2, DDX10, TIGD6, EIF4EBP2, SLC25A20, TLCD5, LMBR1, TXLNA, MRTFB, ARNT2, PDLIM5, GAL3ST1, HNF1A, RCBTB1, AMFR, LARGE1, TIAM2, GMPR, MFAP3L, TRDMT1, STRIP1, FTSJ3, AFF4, VMA21, GPR146, GARIN2, ZNF844, RPS23, RALB, GPD1L, HSDL2, FKBP4, MADD, TRIM66, GNB1L, SCARF1, AP1G1, TRPM8, HK2, CMTM6, MEGF9, SCARA3, FMNL1, WDR72, GID8, GPR143, VPS41, TMEM88, BCKDHB, MAP7, PHKG2, RHOJ, CPNE2, NAP1L1, UPF3A, GLI1, ECSCR, SERAC1, XPO4, LDHD, PCSK1N, DYNLT3, GDA, PIGZ, LAMP2, CDT1, UCKL1, SP100, PDE6G, GPRC5B, MPZL2, STAM2, KIF5B, PKNOX1, TUBD1, FNIP1, SENP5, AAGAB, RABL2A, RHNO1, STXBP4, TARBP2, GLUD1, RPS20, SPINT1, PODXL, PGAP2, METTL6, GSK3B, NAA50, SNRK, LIG1, LRRC27, FMOD, SLC66A3, DPH3, CD40, CYP2U1, EXOC6, TMEM26, SIX5, DRC4, SRPK2, ATOX1, SCAP, BMF, DCTN2, RAB40C, HEG1, ZFP3, E2F3, MECP2, TNRC6A, MYO1E, CAV2, COL3A1, MACROH2A2, GPR132, PABIR1, SLC2A12, STK3, MFSD6, LBH, PGAM1, OAF, CRKL, FRS2, DMGDH, ZNF48, STBD1, TMCO4, RAB2A, RNGTT, CERKL, CPEB4, DTNA, FBXO10, RPP30, ALDH1A1, SCML4, IL17RC, ZNF69, DDAH2, GMIP, ZSCAN2, MAD2L1, DMKN, KIAA1586, TRAFD1, ATP6V1C1, MTCH1, PTBP3, MAPK13, SLC31A1, SSX2IP, ESF1, DIPK2A, CMTR1, UBXN2A, APOBEC3D, SNTB2, SPTBN2, FILIP1L, CACNB1, SRSF6, VANGL1, CLEC14A, MLLT3, EPAS1, GASK1B, NME4, GBP4, SDC2, WASL, PIF1, SSBP2, TCF4, MTDH, DNPH1, CPM, ZFP14, KIF3A, ZNF740, GIMAP1, CPT2, LAMA2, MLPH, UGT1A1, STON1, ZNFX1, KALRN, ST6GALNAC6, ITGA5, TBC1D10A, NDFIP2, PRR5L, SRGAP1, SMYD2, MCRIP1, SFMBT2, NSMAF, TIFAB, SUCLG2, PGRMC2, GPR68, SNX18, CAST, COL4A4, KYNU, MYO5A, TRIM5, SLC44A2, NUP205, IFNGR2

Column: 12859_2016_1219_MOESM1_ESM.xlsx-LUSC-mRNA
Genes (214): CDAN1, TMEM176B, SKA1, JARID2, STAT2, CACNA2D4, RALGAPA2, CD93, SRPRA, SLC46A3, GYS1, GLMP, KIF4A, DLL4, NID2, ZNF521, NPR1, FOLR2, LHFPL2, SLCO2B1, RAB3IP, TNS3, VWF, SCML2, ACTR8, SLAMF6, DLG2, ADAP2, SIAE, AFAP1L1, TMEM106A, SSB, PCDH12, PKP1, CSRNP1, KIT, OPN3, MMAA, SLC12A8, CCR1, ALKBH4, PRELP, SND1, PNPO, TTLL7, CHI3L1, AP1G1, KCND2, FPR3, GAS1, GPM6B, SLC1A1, DCHS1, DNMT3B, SHANK2, IARS1, GRK5, KIF14, BGN, TNFSF13B, KALRN, LTBP2, MFHAS1, MEAF6, ITGBL1, PLXND1, PMS2, YY1AP1, FUCA2, LAMA2, CD163, PLEKHA1, CD14, HSPG2, COL4A1, RASSF4, CD4, SLC41A2, PRKCQ, NR1H3, CYB5R4, ARRB1, CGREF1, CTSA, ZFP36, CHRM3, ITPRIPL2, DHDDS, P2RY6, TMOD3, LIMCH1, BDKRB2, ULK2, TMEM130, CD84, ROBO4, FSTL1, TPP1, GAS7, TMEM255B, TMTC1, NUAK1, ABCA3, ADAMTS16, LDLRAP1, NDST1, BTG2, HMCN1, CASP4, SPTLC3, DYSF, DIPK1A, PTPN7, MS4A6A, VASH1, PAX6, SGMS2, COL4A4, TIPE1, TCN2, MOCS1, KCNN3, GNA13, ST6GALNAC2, SOX6, CAPN5, HAVCR2, TP53BP2, FUCA1, PML, PXDN, HEYL, NAIP, EPHA10, SLC40A1, SGTB, CD34, SLC29A3, XYLB, YTHDC1, SH3PXD2B, DUSP1, PLIN2, RABEP1, SLC39A8, ITGA11, MMP3, CDK2AP1, MACROH2A2, SFTPB, LPAR5, APOBEC3B, PLA2G7, CSMD2, FBXW8, IRF4, KIF3C, S1PR2, SEC24C, CMKLR1, CAMKK2, CTSB, SARM1, PRKCZ, BTBD9, TMEM176A, COL5A2, COL5A1, ITPKB, F2RL1, PAGR1, GNB4, EHD4, ZFP28, BHLHE22, DOCK9, TP53I11, GREM1, SERPINH1, STBD1, PTGFRN, HNF4A, TBC1D2B, CHST15, SHC1, MYRIP, TRDMT1, TTYH3, CTSD, HPCAL4, CYB561A3, FYB1, RASGRF1, OSBPL10, XYLT1, OTULINL, RNASE6, PRR16, DIPK2B, MCAM, CTSL, UBE2D1, FMNL3, RIMKLA, TGFBI, SPTBN1, ADGRF5, PAPLN, NR5A2, PRND, SLC36A1, GRIK2, CACNB2, CLN8

Column: 12859_2016_1219_MOESM1_ESM.xlsx-THCA-mRNA
Genes (1084): RAB11FIP3, C1QC, GFOD1, SLC35F4, TPI1, DCUN1D5, SUSD1, PDCD6IP, CBX2, PLS3, PTPN18, B4GALT1, IFT80, USP15, DHX8, AQP9, BDNF, GATA5, ANXA11, DCBLD1, TMEM37, SERINC5, CPE, NAPA, BMP6, EDA, CAMK1, RIMS4, MICAL2, LRRC4B, GNG4, PNPO, SLC26A7, ATP8B3, PLAG1, SEC22A, SESN2, GPD2, CTTNBP2, GMDS, LRRC57, SMO, SRFBP1, RNMT, ALCAM, PRICKLE2, LAMP3, ARHGEF4, CD79A, ADGRV1, EHMT2, APOL6, TRAK2, ZCCHC14, MAPK8, IVD, SLC12A2, MAP3K4, ALKBH3, CCNT2, PRKACB, IKZF4, FAM216A, NDUFA1, SLC25A12, PHKA2, GABRB2, INO80D, GPRASP1, CNTFR, L2HGDH, VASH1, SYT11, RUFY3, KIAA2013, NALCN, TGFBI, TSLIG3B, AGPAT1, ANK3, PHF21B, RSBN1L, HECW2, ARHGAP1, TRPC5, YAP1, SGMS1, MEGF11, SLC17A5, ABHD12, UVRAG, TMEM163, MSX1, RAB18, RTKN2, TSPO, LIMCH1, SNAP91, TRIOBP, MVD, GRIK3, ANAPC13, RNF115, PIP4K2B, AHCYL1, MSRB3, CPNE4, ZNF780A, WASF3, MTA3, SH3BGRL2, ERAL1, TIMELESS, RGPD4, GLP1R, CYSTM1, ARHGAP19, SAP30, FCHO1, NT5C2, DTX1, GALNT12, TRAF6, CELF4, HECTD2, CLSTN1, MAP4, KDSR, GATAD1, PRRG1, LSM10, NUMB, MBOAT2, CGNL1, HMGCL, FUT4, WBP2, CPLANE1, TCAF2, E2F2, BTRC, RICTOR, BEND7, SCARB2, GSK3B, DYSF, C1orf115, FCSK, BORCS7, PPP1R2, RPAIN, ARF6, DHX38, PTTG1IP, SUV39H1, PLXDC1, PRSS12, SP140, P4HA2, PLEKHN1, STEAP2, TCF7L2, ADISSP, PRDX3, RASGRF1, SLAMF7, ANKZF1, SNTA1, SP100, RALB, TSFM, PTPRT, PLEKHA5, RAC1, NOXRED1, GTPBP10, EPHA10, ANO5, BRD1, FBXO21, KCNN3, NCAM2, ZBTB24, ASPH, THSD4, ANKS6, SHANK2, AIG1, RALGPS1, AP2A2, AKAP9, LYSMD2, CYTH3, RALY, ZFP28, ADIPOR2, TMEM140, ARRB1, NDUFA2, KLHL32, RNFT1, RAD54L, TRIM13, GNG7, CEP250, VPS37A, CAMK4, ADAMTS14, ACTR2, NFIA, HACD2, LYRM2, MAPKAPK3, EPB41L1, RAP1GAP2, EPN2, AAR2, ZNF319, PPARGC1B, SORCS1, ZNF35, LRRC2, NPC1, ZNF578, SMYD2, COL16A1, FCRLA, IRF9, SCUBE1, ELF2, EBF1, WDR72, SRGN, ORMDL3, AGMAT, RARS1, FAM78B, ACER2, SLC24A3, SLC25A11, COL14A1, KL, TOR1AIP2, KCNN2, BUB1B, RPRD1A, FXYD5, NGFR, DOK3, DUS2, DOCK9, SYNJ2, GAP43, PTPRF, ACOT7, CCDC141, CCDC120, TDRKH, LMLN, DSG2, LATS2, ZDHHC9, KCNJ11, SACS, RBFA, BAG4, FBXO34, PGAM1, HGD, RNF213, ACVR2A, ARAF, PLEKHA2, CLK4, PTPN14, EIF3A, HEATR5B, SLC1A2, VKORC1L1, CYTH1, C10orf88, MBD2, WDHD1, BAZ2B, CAPZA1, IGF2BP3, ZNF618, FSCN1, AKAP7, TCEAL4, PCYT2, LRCH4, RBM24, RUFY2, CCDC148, GTF2H1, MFRP, ZSWIM5, GPR37, ATF7IP2, RCOR1, RIC3, SIGLEC15, PRKRIP1, BMP1, TJP1, DOP1A, BAG1, SUCO, STK4, HSD17B6, NOS3, WNT10A, TTBK1, RAD52, IDH2, RNF182, NUMBL, EPB41, GNPDA1, LRP12, TGFBR1, E2F7, CALHM2, GRM4, NOM1, LMO2, CORO2B, MICU1, ENTR1, PCDHGB4, SLC17A9, CORO2A, CMBL, NSMCE4A, NEK6, GEN1, SAMD12, DCDC2, RBPMS, FARP1, TRAF2, UHMK1, CAPN2, ZBTB34, H6PD, KLHL12, SERPINA1, KCNE4, PXDNL, ANXA4, EBF3, RNASE4, PTPRM, ZNF687, DPY19L4, FIBIN, KLK11, KLK10, TMOD2, EHBP1, TMEM109, TRERF1, PIN1, GPR107, SHROOM2, PMPCA, MYBL2, SLC18B1, AFAP1, SOX17, TPM3, DNAJC7, ANTXR1, MEX3B, CTPS1, PDXDC1, GRB2, TFEC, SLC6A16, FAM120C, MED12L, MLLT6, PI4K2A, MRPL16, SAE1, ZFAND1, MSS51, SCD, MXRA5, C6orf132, WWC2, SH2B3, CD180, CLDN12, KCNS3, PCDHGB7, PAIP1, GLG1, LRAT, ARMC10, KIF1C, PPFIBP1, TENT4B, TRPC1, NBPF3, ZKSCAN7, SACK1A, FFAR3, PPP1R14C, SLC22A15, AMIGO2, NSUN7, SIRT1, RAB9A, IGFBP4, SMAD2, SPIN1, RNF187, ACSL1, SUGT1, EEF1E1, TSHZ1, IGF1R, EPOP, RPS3, PPIE, NFATC3, CCND3, MSH2, CMTM4, BFSP2, TMTC4, MYRF, MTMR10, E2F1, RINL, FKBP11, ANOS1, SC5D, FMR1, UBXN7, WDR17, LASP1, NDUFB5, TUBE1, PISD, GNAI2, PTCHD1, SIGLEC6, IRAK1, ZNF395, SPINT1, HIF1AN, PARP9, CDC42EP3, CFAP97, MARCKS, EIF4G3, IKBKE, CCDC149, VSIG1, WDR82, ZDHHC17, VSNL1, NCAM1, CDV3, RAB11FIP4, PIK3C2A, KDM2B, ZNF671, DENND5B, SSTR2, EFHD2, SLC11A2, CD1D, N4BP2L2, TMEM214, EYA2, HID1, NOTCH1, SLC35F3, RCSD1, NGEF, ABHD2, DGKE, RETSAT, PBX1, RPIA, APOL3, TIPE1, NTRK3, NCALD, TCF7, DAG1, FIGN, NPHP3, GJB4, KIF26B, GPI, SLAMF6, SRCIN1, RIMKLB, HELQ, TLCD5, GNG12, MRO, BST1, GAS7, TNS3, SNF8, TCF4, ITGA9, GAS1, RAD1, ARMCX6, SMPD3, ABRACL, LRRC4, ANKS1A, FIP1L1, DRAM1, BMPR1B, PTPRN2, TP53I11, STIM2, XPNPEP3, TMEM47, CCNI2, TPD52L2, PC, IGFBP3, BABAM2, PAPSS2, TOB2, TCF3, QTRT2, HMGXB4, ZNF71, BCOR, CFAP161, FAHD2B, NT5C3A, RNF40, KCNJ10, THRB, MCM7, CD59, CD8B, GARNL3, NET1, ARHGAP32, ABHD4, PDE4B, NRARP, SORT1, CALD1, LRRFIP1, RBM17, PARD3, TOMM7, BAIAP3, FBXO28, ZNF555, ZNF14, TRAF3, KLRG1, OTULIN, WDR77, BTNL9, SPOCK2, NUP210L, ENTPD1, C17orf107, SDR42E1, TRPT1, POLR2J3, SNX27, PAFAH1B2, MEF2C, TTLL10, PDSS1, TEAD1, AFG3L2, ZNF805, SYPL2, ATPAF2, MRPS7, BTBD9, SLC43A3, PCDHGB5, MPRIP, MYO1D, PDZD11, HOXB3, ZNF658, SRGAP1, RNF122, PIK3C2B, RPS6KA2, PLXNC1, DCTN1, MAP3K20, KDM5B, ZNF440, POLR2G, TNIP1, POGZ, FOXO1, CTBP2, ARL11, CAPN5, POU3F1, ZNF652, ZNF853, KCTD11, BANK1, STRBP, GRK2, ZNF251, IPO7, STT3A, SAV1, DDX23, DHX32, ASAP2, EIF1, SMC1B, TSN, SATB1, CXCR4, VAT1, DNAAF4, HPSE, ZNF592, ANK1, POLE3, DSN1, TXLNB, PRIMA1, ACSF3, GRHL2, TMEM237, FAM78A, CAPRIN1, ZNF419, DENND2B, NIPAL3, PDPK1, NTRK2, CCNY, SKIC8, SPATA6, PCDHGA11, LONP2, MIMS2, DCANP1, SLC25A21, TOR1AIP1, GLT1D1, BCL11B, FCGRT, HERPUD1, RAF1, YWHAB, PON2, RORA, ATP6AP1, GNG2, NECAP2, ZNF785, BTBD3, RBM15B, PEX2, CSNK2A1, ZNF621, ANP32A, PACSIN3, KCTD15, ERBB4, PLCL2, FFAR2, PIGM, COG5, RANBP17, OXNAD1, DNASE2, RHBDL2, TRAFD1, TUBB, LAMP2, SLC19A1, ERBB3, PCSK7, ERMP1, MREG, KHDRBS1, ZNF793, AFDN, HSD17B7, CTTN, RGS14, KRIT1, FADS2, DCDC1, SOD2, ZYG11B, EML6, ARHGEF6, SDC3, LY9, GOSR1, CERS5, PPP1R16B, PITRM1, NETO2, PTCD3, EYA1, AKTIP, CTNND1, APOE, ATP13A1, PDK3, VAMP1, HDAC9, OLFML2A, CCDC71, JMY, RERE, POLR2H, SLIT1, SEMA4B, HERC3, TM9SF4, PDGFD, TMC6, FAM120AOS, C9orf152, DLG2, CPD, CUEDC1, PTPRU, MAPK1, RBPMS2, AGTR1, SLC25A17, RRP12, LDLRAD4, FUCA1, ESR1, DLX3, GSDME, ADAM12, FUT1, LRRC1, LSM14A, RAPGEF2, ERMAP, PRKCH, RBMS2, RBM20, MAML1, EVPLL, PPFIA1, TBC1D7, SLC27A5, PTCH1, HDAC10, PRKCB, SAP30L, GXYLT1, PYGL, CDC50B, NDFIP2, PECR, PBX3, LMAN1, IFT54, EXOC3L1, CORO7, ANXA3, CCNH, CDADC1, RTL6, APLN, CETP, NOVA1, ZNRF3, TNFAIP8, WDR70, RABGAP1L, ACTR1A, PLXNA2, ABI2, TOR2A, VPS13D, DYNC1I2, DCBLD2, HMGCLL1, MYO5B, TMPRSS13, ZNF436, SLC29A1, EIF2B5, KCNK10, AGAP2, KLF12, TTC17, MYO6, BAG5, RHPN2, GABRB3, ARMCX3, SYT12, DDA1, PTGIR, ST8SIA1, DYNLL1, HOPX, CLMN, UTRN, SERPINE2, H3C10, DISC1, ZNF670, HECA, EIF2A, DOCK7, ARL17A, F11R, NCF1, PIP4P1, WDR20, FOXF1, TBC1D22A, NPTN, BCL7B, TRAF3IP3, TAFA1, GIMAP5, PPP1CC, QSER1, APLP2, HRH2, MAPK12, SMAD1, FRS3, KLHL13, SGSH, AKT3, PML, TMC3, SLC26A2, SHE, KCNK13, SCP2, SLC39A1, REC8, CD99L2, TSTD2, KCNIP2, CCPG1, PRKN, ZNF362, BRD8, CALM3, ZNF304, DBNL, NEXMIF, LRSAM1, CDH13, PTGFRN, CCNE2, RFX8, NXPH3, YIPF5, HPN, SNX1, ZNF626, PCSK2, INTS6, ETV1, AMMECR1, MON2, VANGL1, RNGTT, SYNC, BAHD1, HEG1, SNX7, TXNL4A, ARCN1, EPC1, TSPYL5, SLFN5, ERLIN1, ITM2A, ALG10, NFAT5, GPX8, ZNF780B, SYTL1, SGCE, PATJ, PARP1, TRIM14, TMC8, TMEM184A, UBAP2L, CHCHD7, ZNF662, ZNF615, ENDOD1, TNFRSF8, RASAL1, TMEM87A, PPM1E, ZNF606, DTX4, MIOS, SGK3, IQSEC2, CBFA2T3, PDE5A, CEP295, VRK3, TMCC1, TJP3, HIPK2, LBR, LRTOMT, RPGRIP1, GLIS2, FGD1, PCF11, H1-10, RAB35, SERTAD2, PKP2, TBC1D19, ELFN2, RTL4, PARD3B, TADA2B, PRPSAP2, SLC25A23, PPM1M, MAMLD1, PI4KA, PARVA, NSUN3, AMT, CD82, RASSF2, WDR4, OSBP, PWP2, DUSP22, TOX, RASGRP3, RARA, CIROZ, CAPN7, PRSS22, ANAPC5, WDR89, RDH11, SPRED2, MTAP, RTL10, RASAL3, VAV2, TAF4B, PWWP2A, KCNQ3, HOMER1, IRF4, CLIP1, P4HTM, PARS2, CPEB3, OTUD7B, HMCES, IGFN1, TULP3, TMEM68, SLC37A3, RNASET2, APH1A, PLA2G3, TCTA, CTTNBP2NL, TRIM58, PDE1C, STAT5A, ZNF248, GOLT1A, KLHDC7B, KCNK3, ATG16L1, EEPD1, ADSS1, STRA6, ITGB5, CCDC97, ZNF268, CYP2U1, CPOX, CBFA2T2, RAVER2, ZFP36L1, RIMS2, WLS, LRCH2, SUGP2, UBE2D2, SEL1L3, ATP13A2, CEP126, AHI1, POPDC2, SYT14, CGN, ADAT2, CREG1, AIF1L, SARAF, HSDL1, KANK2, ANKRD29, SLC4A4, LILRB1, CGGBP1, SLC39A11, SH3BP2, HGSNAT, SLC25A39, USP19, SVIL, PDP1, TRNAU1AP, CTDSPL, SMAD6, CXCL11, DOCK8, FLNB, BLMH, COA1, IL21R, PIM2, TERF2, BACH2, RAB23, AMOT, CXCL12, ARHGEF9, DAB2IP, FAM43A, MAGEF1, LRATD2, ATP10A, ITGA3, RAPH1, ERC1, LRRC8A, C18orf54, ZNF132, ZNF470, ITPKB, PHF11, HNRNPD, ICOS, GLB1L2, ADRB1, SIGLEC11, CALR, FZD6, PTK2, CREM, PTK7, ST6GAL1, SH3KBP1, PANK1, FMNL3

Column: 12859_2016_1219_MOESM1_ESM.xlsx-UCEC-mRNA
Genes (342): ATP13A2, PCDHGA11, TSPOAP1, EPN3, STK4, JAM3, MACF1, FBXO7, MAPRE2, TBC1D8, PARM1, SAMD12, SYNGR2, BMX, LMAN2L, NDFIP2, MARCKSL1, MTMR9, KALRN, MAP3K5, PAFAH1B1, RBMS3, ETNK2, CIB1, CACNA1C, COMMD2, PIP4P2, ZNF568, MRGBP, UBE2V2, USP13, H2AZ2, RAD18, AMPD3, CFL2, DGKA, RABEP1, LLGL2, SF3B2, TRIM27, MRAS, MYNN, PPP2R5B, AP3D1, E2F1, CCDC170, SCAMP2, CLIC2, C1orf216, ARFIP2, ELK3, SH3PXD2A, PMM1, BTBD10, MZF1, UTP15, IGF2BP2, PITPNB, GPRC5C, KIF1A, TXNDC9, SCAMP4, OBSCN, CUL2, LDLRAD3, TCTA, GREB1, ADAR, DBN1, NECAP2, RNF115, AHR, PDS5B, EML1, SACS, MYCT1, ZNF566, C12orf43, SLC22A23, PSPH, MPP2, TMC4, COLQ, ST6GALNAC3, PLAG1, GLE1, GTF2IRD2, C21orf91, FCSK, PRRG1, NEIL1, CCNYL1, EIF5A2, RUNDC1, RPP14, REPIN1, MRE11, CCDC50, ELOVL4, KLHDC8B, DDAH1, SSRP1, NEIL2, AGBL4, CBX1, QKI, CELSR1, GDAP1, TNK1, ZBTB45, PWP1, C1orf74, ADAM23, TXK, PCDHGB7, TMEM97, CEBPZ, PHLDB2, PARP11, WWP2, CCDC88A, FGD4, MRPL3, FERMT2, ARFGEF3, SMC3, TRAK1, MGAT4B, HERC3, TNFSF13, GPR176, SIRT5, ARSD, CORO1C, RFX5, MAN1A1, SYT11, CENPL, SRCIN1, TCEAL7, RBMS1, SNRK, CNDP2, PCDHAC2, ACAP2, IL20RA, KIF12, COL6A3, ZNF282, PHTF2, PPP2R3C, STRN3, FAM20B, ZC3H7B, CNTLN, CCDC43, NECAB1, GDA, SGSM1, POLDIP3, PSAT1, HOMER2, CDC42, NXPH3, AMPD2, PDE10A, KLF5, ZNF33B, STK26, KLHDC8A, HOOK3, FMNL3, NCOA4, BLOC1S6, DGCR2, GID8, ERG, LDHD, NAP1L3, ADGRA3, DRC4, MAPRE1, TTLL7, STK40, TCF4, SFXN1, GSTK1, DHX32, KLHL29, OSTF1, HEG1, SNTB2, TMEFF1, RBL1, DPH3, UBXN6, ATXN1, ARV1, KIAA1586, EXT2, ICE1, CIRBP, TWSG1, CCDC8, AP4E1, PKN3, PLPP1, SPG7, DEF8, ARHGEF15, RAD1, ENO2, FUT4, PSMC3IP, GLI3, RABGAP1, FYTTD1, ARHGEF5, FYCO1, SPHK2, ZNF687, PAK2, CDC25A, CLCN2, NBL1, PRTFDC1, CARD8, TMEM43, TMBIM6, AP4S1, CD2AP, SORBS1, GOLPH3L, OPA1, PRNP, DEK, ETS1, STX12, EPM2A, RAP1B, NT5C2, DSTYK, THOP1, HYCC1, RMI1, ITSN1, ZNF35, FAT4, TIMCC, ZFP41, SPPL2B, RAP2A, WDR77, NAV1, RIC3, EXOC5, CDK17, IGSF8, UCKL1, FBXO11, CYB5D2, POPDC1, PXDC1, GTF3C2, HMGCL, WDR6, CAMK1, HOXA11, SNX5, GNA12, DNAJC24, FBXL7, PRRG4, CARMIL1, ARL8B, ANKRD13A, FAM219A, TMC7, ZNF74, NPEPL1, TRPM4, ADCY1, GOLT1B, CDS1, PTPN3, ZNF285, DUSP3, KCMF1, YIPF4, ADCY4, HNF1B, NAPEPLD, TUBGCP3, ARHGEF28, TCF7L1, QSOX1, RFTN1, ZDHHC1, KIAA0513, RSPO4, CDK20, JAK2, LRRFIP1, AMOTL1, RABL2B, ARHGAP31, AP1S2, STK38, RHPN2, ZC3H12B, CANT1, RIGI, TJP3, CYB561, CDS2, HOXB5, TJP2, ATP9A, RUSF1, RBPMS, PLS3, GM2A, SIRAL1, SH3TC1, TCP10L, ZNF311, KLHL24, SLC38A10, ITPR3, DEGS1, RAB11FIP1, TENT5C, ERBB3, PDE7B, MLKL, MLPH, FMOD, USHBP1, POGLUT2, KIAA1671, DCUN1D1, ZNF862

Column: 12859_2016_1219_MOESM5_ESM.xlsx-LUSC-NodeName
Genes (51): LAMA2, LTBP2, ROBO4, HMCN1, HEYL, FMNL3, PRR16, DCHS1, ITGBL1, SLCO2B1, XYLT1, KIT, OSBPL10, TP53I11, PCDH12, CD34, CHST15, AFAP1L1, CD93, RALGAPA2, TNS3, PLXND1, ZNF521, BGN, TMEM130, PRND, KIF3C, MOCS1, VASH1, DIPK2B, COL4A1, COL4A4, KCNN3, NR5A2, TIPE1, TMEM255B, HNF4A, PRELP, VWF, HSPG2, LIMCH1, MYRIP, DYSF, DLL4, SLC29A3, MCAM, NUAK1, NID2, EHD4, SLC1A1, SPTBN1

Column: 12859_2016_1219_MOESM5_ESM.xlsx-BLCA-NodeName
Genes (473): FOXA1, CAMK1, POPDC1, PPP1R3E, SOCS5, SDC2, PARP1, RBBP6, PHF20, SYNJ2BP, RGN, API5, TAOK1, FGL2, PREPL, PTPN11, STK33, CAND2, AGO3, RERG, EP400, SRRM2, SMAD3, CFAP91, SLC2A13, CHUK, TMEM170B, ZNF292, NIPSNAP2, MCPH1, EXOC5, ACTR1A, RAMAC, ALDH5A1, FAM124A, SLC25A36, KMT2A, VPS13B, ASL, PPM1A, MKRN2, RNF10, UCK1, PRKAR1B, FAM53C, SAMD14, DYNC2I1, SHPRH, PDHA1, FYN, KLHL42, BRPF3, PBX3, KCTD15, CNOT4, SGCB, PCDH9, CNBP, BACE1, BCAP29, HACE1, PCGF6, GJC1, RAB11FIP2, CIPC, BNC2, SMG5, RTL6, GPAM, TMEM63B, AFF3, FAM168B, KCNK3, GARNL3, ARB2A, ASIC3, CAPZB, PCM1, RRM2B, HECTD4, MAPK4, IQSEC1, GID4, SMAD9, SIRT1, COPS6, ARHGEF37, TMEM9B, JMY, MAPK8IP1, MTMR12, TPO, MAPRE1, NAV1, EPM2A, TWSG1, SOBP, WRN, AKT3, PPP2R5C, FUBP3, IPO5, LRPPRC, CCDC107, LRRC58, ULK2, HUWE1, GRB10, TMC6, ARNT2, PELI3, FGD6, SOCS7, ZNF445, ASB1, PRKN, RNGTT, LRCH2, AMOTL1, SCN7A, USP16, DDX51, ATN1, CASP8AP2, DDHD1, GLIS3, SNX29, PITPNM2, KLHL4, AGK, ME2, MTX3, CDV3, PKNOX1, USP37, ADAM11, TDRD3, SGCE, BAIAP2, TNIK, SETBP1, DTNA, TRIM29, ABI2, RIC8B, RSF1, PDPR, RNASEH1, KDM3B, SMCR8, EPHA7, MPDZ, RPP14, MSN, CRTC1, AHI1, NEURL1, MED13L, SPATA21, WDR17, GPATCH2L, FAM204A, IFT74, ZNF660, RPRD1A, ZCCHC14, MAP3K15, RHOD, PPP2R5E, RALGPS1, CASP10, METAP2, KLC1, TUBE1, RIC3, ZNF354C, TP63, CCDC25, SDC1, DLGAP4, STRN3, STXBP6, NAP1L1, OSTM1, DNAJC25, PPP1R16A, STXBP1, WDR35, PHF10, RRAGD, TUB, UBXN7, DCAF10, SYTL1, ZNF470, COXFA4, PCNX1, TSPAN1, VLDLR, NDUFA6, TRAPPC6B, PACRGL, DOK6, USP45, CNNM1, UBQLN1, CAPN7, PLD6, HS1BP3, DSCAML1, DNAJC18, CD99L2, DCUN1D2, SHC4, PLEKHA5, DCLK1, ANK2, KCMF1, UBR7, EIF5A2, FAM110B, ARHGEF10, GZF1, KLF12, DYNC1I1, DCAF5, DNAJC6, SEC63, MPZL2, FAM219A, MTMR7, ARHGAP33, SLC25A46, PLCB4, KHDRBS3, TNPO2, RPS6KL1, COX11, MTMR9, USP13, RASA3, SCML1, TBC1D19, SSBP2, COQ7, EDRF1, ITSN2, IARS1, UTP11, NDFIP2, TYW3, SPTB, ANKHD1, EML1, JUP, PRKAA2, SAXO6, ESYT2, NFIB, CERK, TBC1D12, FRA10AC1, UBE2V2, CPEB1, ZNF519, FOXP2, TECPR2, SNPH, ANKRD52, AKR1D1, GPR135, CPSF7, TACSTD2, ZNF84, XK, SFT2D1, MKX, APC, DCLK2, EML5, TSEN2, ID1, CUL5, NAA25, ARHGAP5, XPO7, NIPSNAP3B, NT5DC3, LONRF2, HNRNPUL2, KCTD7, RERE, CNTLN, NUBPL, GEMIN5, DSEL, SBNO1, CELF1, QKI, GNA11, MAP3K20, ZC3H13, MLXIP, PKDCC, ZNF407, PHIP, ANO5, ASXL3, ROCK1, TPCN2, NEDD4, NOL4, GNAQ, MED22, DCHS1, SCAMP2, PALM2AKAP2, ZNF333, MAP1B, MAPRE2, ZDHHC17, PCDH7, RUFY3, RTL5, REV3L, MTERF2, NEGR1, CSF1, ATG2B, ASIC1, TCOF1, PRSS23, CAPRIN2, ARL10, LIN52, SUPT16H, CEP126, TRIM44, DENND5A, ECPAS, WWOX, ZNF605, TMEM35A, MAPDA, ZNF516, GNAZ, FGFR3, FAM161B, PRELID3A, UPF3B, MYSM1, ACOT9, THUMPD1, MTR, RELCH, POTEF, HIF1AN, BLTP3B, SPAG8, TRPC4, TIPRL, REEP2, TLCD4, DYSF, MECP2, EIF5, LYRM9, KIF27, NAA30, EGLN1, SPIRE1, TEAD1, DENND5B, HBS1L, ZNF532, PRPF39, PKM, PHF21A, TMEFF1, FAM149A, IGSF21, SGTB, TNKS, ZSCAN23, C1orf116, RNF180, PCGF5, TTLL7, FYTTD1, TRPC3, SKIC3, C5orf24, NFYB, SMPD2, DST, DDHD2, GTF2H5, PDLIM5, SNAPC3, OSBPL8, FNDC5, ZHX3, CCDC50, AK9, NFATC4, PALM, MRPL35, GOLGA7, ZNF382, RNMT, JAM3, PPP4R3B, SLC25A4, PTGER3, FBXW11, LYPLA2, REEP1, SYT11, PARVB, KCNA6, DMXL1, PPP1CB, KLF5, CAPS2, SMAD5, DDX24, DHX57, BCAT1, BBOF1, PRDM11, TAF5L, HINT3, SEMA3F, TMEM51, LPL, ADGRL1, PRKCZ, MRPS10, MAGI2, SACK1H, NOVA1, CAMTA1, KLHDC10, IPO8, SETD5, RAF1, TAF1, MLH3, ZFPM2, PIK3C2A, DDX6, ACAT1, NECAB1, KATNAL1, JRK, CCDC149, NBEA, C11orf58, FNIP1, HSPA2, UHRF2, RUNX1T1, KIFBP, TXLNA, INAVA, CPLANE1, TRPC1, KIAA1586, KIF1B, LAMB3, DNAJC15, PSMC6, CARD6
